Paper: PMC9271036
Gene lists read by software from the paper's tables and supplementary files (Rummagene). Names were converted to human gene symbols, whatever the organism studied; row order is not kept.

Column: 41467_2022_31751_MOESM4_ESM.xlsx-Fig_4e-Unnamed_1
Genes (9): DYNC1I2 EFHC1 IFT122 IFT172 IFT54 IFT57 KIF3A TTC8 WDR35
